Source: Rummagene, which extracts columns of genes from supplementary tables. Genes are given as human symbols even where the study used another organism, and not in the table's order.

Genes (137): RTKN, FLVCR2, SUN1, HTRA4, GLP2R, ESF1, HAUS6, GRIN2B, EHD3, NYAP1, SPATC1L, BDH2, MTMR11, PYGM, XYLB, FLYWCH2, TMC8, CRHBP, UQCRC1, PDGFC, SP6, FERMT1, FBXL14, ZNF256, TOMM40, SLC38A10, CCDC24, RNF122, KRT73, RGS14, GGT7, NTRK2, COX5A, ADCY7, JAZF1, PCDH15, MAPKAP1, EFS, TAB1, AVP, TCTN2, GALNT5, DEF8, RPUSD4, EP300, PCDHGA4, TOM1L1, CCDC88B, SH3TC1, UMODL1, PA2G4, RASD1, UGGT2, NTS, LIG1, BCLAF1, ETHE1, KCNA4, CD14, AIFM2, KLF15, PEX1, PACRG, KRT82, DLK1, MYL4, ADAM11, GPR137, UGT3A1, MSH4, BAK1, HTR3A, DHX30, HRH2, FEZ1, EVA1C, PRG2, SNAI2, SOX10, TEF, ZFR, VRTN, MTCL1, H3C6, SP140, SYNC, RETNLB, MLLT3, ACSF2, TNS2, CD40, FAM241B, QDPR, DDB2, TMEM100, TGFBR1, HLA-DMB, ANKRD54, HPS4, KPNA2, ARHGEF19, TUBGCP2, ZFP64, AMN, PHYHIPL, AK5, PCDHB10, TSPAN33, MRPS26, HDAC11, RYBP, CALCA, ATP8A2, NRN1, DAB2IP, H1-0, EML4, SNX20, APOLD1, ANKRD49, EDNRB, WDR75, TDG, PRSS41, TMEM176B, PDLIM4, NCOR2, NEK6, HAGH, VAMP5, LOXL2, LRRC47, ZNF296, SETD7, ACTG1, CCND1, TSPAN14
Column: 12916_2024_3568_MOESM2_ESM.xlsx-Table_S1-Unnamed_2

Genes (56): MCPH1, TTLL7, SP8, BLCAP, CDC42EP1, PRR5L, HLCS, TRAF5, CCDC57, PRDM8, SREBF1, MAN1C1, HMGB1, TMEM132E, ADAMTS6, H3C6, B3GALT4, LYSMD1, CC2D2A, SPAG6, CNTNAP1, AVP, LY6G5C, USP2, NCOR2, ARHGAP45, PLPPR2, YPEL3, RAI1, ZNF512B, COL17A1, SLC44A2, LTBP3, SH3TC1, CD7, DNMT3A, ADM5, CETP, HLA-DMB, PLCH2, MEIS1, IGF2BP1, ARHGEF28, LRBA, SPATA33, CXXC5, CCDC88C, ESRRG, LARP1B, VENTX, TIAM2, ESR1, PTDSS2, LIMCH1, RAP1GAP2, UBE2C
Column: 12916_2024_3568_MOESM2_ESM.xlsx-Table_S2-Unnamed_2

Genes (128): ETV6, FHOD3, SLC16A10, HOXB8, CFAP36, MAST4, SNED1, DOK1, ARPP21, FAM81A, LZTFL1, KCNK15, CDC42EP4, USP2, ETFB, DOCK9, SPRED2, SCML4, CDKN1B, ATXN1, PRKACA, IGF2BP1, GPT, GLIS1, BCL11A, RPL39L, NDUFV2, MAN1A1, MAGI1, SLC7A14, NR1D2, PLAAT4, GRK2, HLA-DMB, FAM13A, CSTL1, VWA5A, LMO7, ZNF407, RERE, NEK6, MSI2, ADAMTS17, MBNL1, SETBP1, ARHGAP25, DGCR2, PPP1R16B, IMPACT, SSB, LGALS9B, KLK9, ARPC1A, BCAS3, HGS, CRHBP, ELOVL7, ZNF526, TCF4, ABCG1, HLA-DPA1, NCOR2, KALRN, TMEM216, ENPP3, ST3GAL1, LRBA, DEF8, PHGDH, TIAM2, VTI1A, GCNT2, GTF2IRD1, RAPGEF3, CDC42BPB, TSPAN9, MIB2, HIPK2, DDC, CCDC102A, CD82, COX11, YPEL3, SCNM1, CNTD1, MROH5, FLI1, EFR3B, TFAP2B, H3C6, HMGA1, CPN2, TNXB, NFIA, BMP7, SYNGR1, NADK, CCDC3, HIP1R, LRP1, CETP, SRC, BCHE, PTPRF, CDC5L, ATP6V0A4, C1QTNF5, FOSB, RAPGEF1, ARMC9, LYSMD1, EGFLAM, WHRN, SLC6A17, ZNF622, SSR3, CC2D2A, ITGB2, ARHGAP45, DUSP16, KIF21A, ESRRG, SH3RF2, UMODL1, FGGY, PLXNA1, ZC3H12D, DNAH10
Column: 12916_2024_3568_MOESM2_ESM.xlsx-Table_S3-Unnamed_2

Paper: PMC11389437
